Paper: PMC5056150
Source: Rummagene, which extracts columns of genes from supplementary tables. Genes are given as human symbols even where the study used another organism, and not in the table's order.

Column: CPT-100-431.nxml--Protein_name
Caption: expression, functional characteristics, and disease associations for known family members are summarized in Table **1**  Major lysosomal solute carrier transportersEAAT2GLUT8CATNHE6NRAMP1DMT1CIP1PHT2PHT1MCT12SialinVNUTKBATENT3ZnT2CTR1CTR2VIAATPAT1/LYAAT1SPX2SNAT7ZIP8FPN1MATPFKSG16HRG‐1
Genes (17): CAT, SLC11A1, SLC15A3, SLC15A4, SLC16A12, SLC17A9, SLC1A2, SLC29A3, SLC31A2, SLC32A1, SLC37A2, SLC38A7, SLC39A8, SLC40A1, SLC45A2, SLC46A3, SLC9A6
